Gene lists read by software from the paper's tables and supplementary files (Rummagene). Names were converted to human gene symbols, whatever the organism studied; row order is not kept.

Genes (9): ATM, ATR, BRCA1, BRCA2, FANCD2, MLH1, MSH2, PARP1, RAD51
Column: 41391_2019_Article_153.nxml--Unnamed_0
Caption: PCa progression, especially when the disease develops into metastatic CRPC (mCRPC) (summarized in Table **3**)  Prevalence of selected DDR genes alteration in mCRPCNumber of patientsATMATRBRCA1BRCA2RAD51PARP1MLH1MSH2FANCD2All genes

Paper: PMC8076026
